Gene lists read by software from the paper's tables and supplementary files (Rummagene). Names were converted to human gene symbols, whatever the organism studied; row order is not kept.

Genes (29): ALLC ARPC2 ATP5PO B2M CDK11B CDK4 CKS2 CSNK2A1 CTDSP2 CTSG DGKE EFNB2 EPHA1 HADH HMOX2 HSPB8 IKBKB MAPK4 MELK MTMR9 PCBD1 PIK3C2A PIKFYVE PTDSS1 SERPINC1 SLC7A2 SOAT2 TRAPPC1 TRIB1
Column: sciadv.adx8134_sm.pdf-0-Symbol

Genes (14): CAMLG CHKA EIF3B GSTA3 LSM6 MED1 NDUFB10 PIK3C2B PKMYT1 PPP1R10 PRKAA1 RIOK1 ROS1 TRAPPC4
Column: sciadv.adx8134_sm.pdf-1-MAN2A1

Paper: PMC12422196
